Paper: PMC8073143
Gene lists read by software from the paper's tables and supplementary files (Rummagene). Names were converted to human gene symbols, whatever the organism studied; row order is not kept.

Column: pathogens-10-00484.nxml--Gene_Name
Caption: SAMHD1, NAMPT1, TREX1, IFIT2, and DDX60 were significantly upregulated only in IFN-γ-treated MH-S cells (**Table 2**)  Interferon-stimulated genes upregulated by IFN-γ at 8 h post-treatmentMH-SGBP1GBP 2IRF1MX1SAMHD1IFIT2NAMPTRSAD2 (viperin)TREX1IFIT1DDX60IFIH1 (MDA5)OASL2IRF7ISG20EIF2AK2 (PKR)
Genes (11): ISG20 TREX1 IRF7 IRF1 MX1 IFIT2 NAMPT DDX60 IFIT1 SAMHD1 GBP1
